Source: Rummagene, which extracts columns of genes from supplementary tables. Genes are given as human symbols even where the study used another organism, and not in the table's order.

Genes (84): CREBBP, TAOK3, GEMIN4, TOX4, TLK1, KIDINS220, CCDC28A, MID1IP1, ADNP, PCNT, GAPVD1, STX6, SLC31A2, RMC1, KEAP1, CYTH2, ATF1, MAX, ZFP64, GABPB1, METTL18, TBC1D31, FBXO3, ZBTB1, SNN, ZNF444, ASXL1, NOSIP, GMEB2, RAB40B, PLEKHO2, RAB29, CRY1, ZNF24, NXF1, TMEM268, SEPHS1, ANKMY2, CNOT2, PRKAR2B, AURKA, COQ7, ALAD, SREK1, EIF5, SNX2, MARK4, NUP62, MEPCE, LUC7L2, CHTOP, RAP2A, AKAP8, ATF5, STXBP1, NFIC, ZNF692, CYLD, PLK1, ACTR6, MXI1, USP22, UBTF, ZNF277, GFOD1, MAP1LC3B, NFKBIE, SP2, KAT5, RIMS3, BANP, PCBP1, PPAN, POLDIP3, FAIM, PPP1R8, SRSF7, RBM5, PATZ1, SRRM2, MBD3, BCLAF1, CFAP20, SMAGP
Column: NIHMS328224-supplement-3.xls-VPA_Signature_Genes-Unnamed_2
Caption: any dose combination. Complete list of Bliss Interaction Indices and p-values is given in **Supplemental Table 3**  Supplemental Table 3Bliss Interaction indices, percent of cell inhibition, and p-value for each combination of doses of VPA or SAHA with PD0332991 for each cell line or 3-D sample tested

Genes (86): LUC7L2, BANP, PHF11, UBTF, DIPK1A, CEBPG, SDF2, GMEB2, PUS1, SMAGP, TAOK3, NOSIP, PCBP1, ZNF692, WDR47, MKNK1, SENP6, RGL1, RBM22, MEPCE, SNX2, NUP62, NXF1, RBM5, TACC1, FAIM, LMNB1, PPP1R8, ZNF277, GLRX, STAG1, MAP1LC3B, ALAS1, ZCCHC10, GTF3C2, ZMYND8, CYLD, GTPBP4, MBD3, TLK1, CEP68, DUSP14, SREK1, ATF1, TCERG1, TUFT1, TMEM268, YARS2, METTL18, SNN, RRS1, SYNCRIP, BCL3, TMPO, GABPB1, U2AF2, AKAP8, PEF1, HNRNPR, EXOSC4, NPAT, SEPHS1, ZFP64, KAT5, BCLAF1, DDX17, PRKD2, TMED1, RAB40B, MAP3K3, ANKMY2, NFIC, SRSF7, PCNT, CHTOP, PAGR1, ACSL3, RBM39, ADNP, UNC50, MLXIP, COQ7, GLCE, EXOSC10, ZBTB1, CTDSP1
Column: NIHMS328224-supplement-3.xls-SAHA_Signature_Genes-Unnamed_2

Paper: PMC4450767
